Source: Rummagene, which extracts columns of genes from supplementary tables. Genes are given as human symbols even where the study used another organism, and not in the table's order.

Genes (6): TGFB1 HGF B2M CD274 IL10 IDO1
Column: SCT3-8-746-s004.docx-0-
Caption: Extra BM‐MSCs from 12 patients (thawed from frozen samples at early passages, P3 or P**4**)  Supplementary Table 4 Primers for panel of gene expression analyses of donor MSCs  Click here for additional data file

Paper: PMC6646697
